Gene lists read by software from the paper's tables and supplementary files (Rummagene). Names were converted to human gene symbols, whatever the organism studied; row order is not kept.

Genes (6): F5 F7 F8 ATP5PF F3 F2
Column: main.nxml--Unnamed_0; main.nxml--Formulation_code
Caption: will be prolonged. The buoyancy lag time of all the formulations is expressed in **Table 3**  Different physical parameters of moxifloxacin tablet formulationsF0FFF1F2F3F4F5F6F7F8

Paper: PMC7229334
